Paper: PMC8844575
Source: Rummagene, which extracts columns of genes from supplementary tables. Genes are given as human symbols even where the study used another organism, and not in the table's order.

Column: fnins-16-784880.nxml--Genetics_gene_variant
Genes (5): FXN, MFN2, GDAP1, OPA1, MED13

Column: fnins-16-784880.nxml--Gene_Ref_sequence
Genes (6): GDAP1, MED13, MFN2, CHKB, FXN, OPA1
